Paper: PMC10236613
Source: Rummagene, which extracts columns of genes from supplementary tables. Genes are given as human symbols even where the study used another organism, and not in the table's order.

Column: CAS-114-2515-s001.docx-2-Gene_Symbol
Caption: enrollment. The target sample size was 700. The study schema is shown in Figure **S1**  Figure S1. A schema of the JGOG 3025 trial. Figure S2. The association between PFS/OS and HRD in Japanese patients with ovarian cancer. Figure S3. Association between PFS/OS and HRD in stage III/IV high‐grade serous carcinoma. Figure S4. The distribution of mutant allele frequency per each gene. Table S1. A list of 65 JGOG institutions that participated in the JGOG3025 study. Table S2. Homologous recombination deficiency (HRD) associated gene list  Click here for additional data file
Genes (51): ARID1A, ARID1B, ATM, ATR, ATRX, BAP1, BARD1, BLM, BRCA1, BRCA2, BRIP1, CHEK1, CHEK2, CTCF, EMSY, ERCC2, ERCC3, ERCC4, ERCC5, FANCA, FANCC, FANCL, KRAS, MED12, MLH1, MRE11, MSH2, MSH6, MUTYH, NBN, PALB2, PIK3CA, PMS1, PMS2, POLD1, POLE, PTEN, RAD21, RAD50, RAD51, RAD51B, RAD51C, RAD51D, RAD52, RAD54L, RECQL4, SMARCA4, SMARCB1, SMARCD1, TP53, XRCC2
